Source: Rummagene, which extracts columns of genes from supplementary tables. Genes are given as human symbols even where the study used another organism, and not in the table's order.

Genes (1475): MEGF10, DRD2, LRATD1, CDCA7L, GRM3, GPC5, SGCD, GABRG2, ARFGEF1, GAS1, CDH13, BCAT1, LBX1, USP20, MYO9A, TRPC4, EBF3, LRRC3B, SOX4, SPAG16, PLA2G4A, SLC35F1, SOX30, SPOCK1, MKI67, KSR2, ST3GAL4, PPFIA2, ANXA10, MGAT4C, IL17RD, MDGA2, LRRC4C, LRP1B, CYLC2, JPH1, HS3ST1, HLA-DQA2, C8orf34, HECTD2, ADAMTS16, ANG, UGT3A2, FOXN3, CD27, CNIH3, WASHC4, CGNL1, KRT83, ERG, TAF8, SYN3, COL8A1, FHIT, ATP6V1G3, MTSS1, IRF8, DENND1A, GABRA2, FLRT2, DSG4, IL15, SPRY1, SYNGR1, ANO2, DACH1, POU3F3, KCTD12, FOXK2, SOX9, ADAMTS6, SH3GL2, EMC2, DIAPH3, POLR1A, TMED5, TBC1D5, ZNF385B, MRPL42, CDCA2, TFAP2D, SLC44A3, GHITM, ZNF626, OR5AC2, RAB3IP, RYR2, SNRNP200, CCL22, ASB3, TNFRSF1A, FAM114A2, POT1, HNRNPR, ANK1, PLD5, TPRG1, CACNA1D, NADSYN1, ITIH1, CRYBA4, CDH8, SYNPR, BTBD9, ZFHX3, ASAH2, BMP7, RPS6KC1, CARD14, FOXO1, AHCYL1, GRHPR, KHDRBS3, PIK3C2A, NPAS2, PDE4B, NPY, ADGRL2, SLC16A7, TMCO4, RYBP, FN1, KCNA3, POMP, AMPH, CELF2, SOX6, ATAT1, KCNH5, TMPO, TEP1, KALRN, HNRNPLL, SLC13A5, MED15, PAX5, SQOR, PDE6C, SLC15A4, ITIH2, MFHAS1, DDAH1, SKAP1, MECOM, KRTAP5-8, DMAC1, BCOR, HK1, SIAH1, ITIH3, CCN1, LAMP1, LBR, DOCK5, C1orf94, EYS, SLC12A4, COX7B2, RAB18, FNBP4, SH3TC2, NETO1, ZNF804A, ZIC4, GATA4, LMO4, CPNE4, GRIK1, SGCZ, PKD1L1, SH3RF2, KCTD16, AUTS2, RASSF9, FGF10, CXCR4, NPAS3, TMEM260, ROBO2, FBXO32, CDH12, RASAL2, MAT2B, MCTP1, PON1, CDH6, EGFR, RDH14, LINGO1, SLC4A7, FBXL7, NLGN1, CTSH, MRPL19, DBT, OR52B6, SRGAP3, LPAR3, ARSI, NT5DC3, BICD1, ADAM32, TMTC1, LASP1, BBS4, LRRC31, FYB1, USP47, ADGRG1, HIP1R, MRPS28, NR4A2, NETO2, ZCCHC7, ALLC, PAPPA, COG6, SRRM4, ATP6V0A4, TSN, PDE9A, FMN2, FAM9B, TSKU, ZNF385D, FSTL5, EME1, GGTLC2, TOX, PAX7, CDH4, GLRX3, PGM2, PDE3A, CAMKK1, ARF6, SLC30A10, ABCC9, ZNF326, HUNK, AKAP7, SALL3, ZNF311, PLA2R1, IGFBP7, NOVA1, NRDC, SP3, BTBD3, PCSK1, GLIS1, ROR2, TRIM42, MITF, THBS4, TES, PDZRN3, NDFIP2, KLF4, OSBP2, ADAMTS12, HTR1E, DSG1, SDK1, BCL6, NEO1, ARCN1, MYO1E, FNDC1, SLC5A2, KLHL9, KCNS3, DBH, ZC3H3, GSTO2, MUC21, APPL2, FAM107A, MAOA, TMC2, GRID1, KCNB2, ZNF571, COL27A1, PBK, ARID1B, CCBE1, ZIC2, TBCEL, FNBP1, TYW1, DKK3, GGA2, BCL11A, ACAA2, NOX3, ACAA1, KCNN1, MGAT5, ATL2, ARHGAP20, ANOS1, RSPO4, XIRP2, LRRTM4, RMI1, SNX16, RASSF2, OR12D2, PPFIA1, SERPINA7, MYOM1, CDH9, TRIP12, DCAF12L1, SS18, HDAC8, PHACTR2, EIF5A2, POLR1F, RCBTB1, BOC, TMPRSS15, TBCA, LRRIQ1, HIF1AN, ZNF208, PTPRM, ABCG1, GPR32, IFI44, GADD45G, ADM, PDSS2, ZNF317, GRID2, DEFA6, ARHGAP18, KLF12, MICU2, PCDH18, PTK2, RASGRF1, ARRDC4, ATP10A, CELF4, HSBP1, ZNF107, VASH1, GZMK, DDX10, PDIA5, OMA1, HMCN1, SCN9A, DNAI1, KCTD13, AP3S1, LRRC14, TAMALIN, CELF6, DOK6, P2RX7, DRC8, ANKH, SLC5A4, GSE1, PCDH17, CH25H, DOCK2, CAMK2N1, TMX3, CDKN1A, TDRD9, MYH10, CDH19, CNTN3, ZNF573, GSK3B, MAGI2, PIK3R1, POSTN, CBLB, GNAL, GABRB2, SLC16A1, FAT3, TBL1XR1, ZNF454, SETD7, HTR7, TRPC7, PPM1L, MOCOS, IL1RAPL2, RASGRF2, TRAM2, LRRC32, FBN1, CD53, METTL15, TIGD4, CHD9, SREK1IP1, SLC1A7, KLHL1, COL4A4, HLF, CAV1, MAD2L1, OCIAD1, GDF10, SEMA4F, ESRRG, DDX3X, ALDH3B2, LAMA2, PPP1R15B, MKX, FBXO5, ADGRB3, PRDX4, PRKAG2, C1QTNF7, FREM1, AADAT, SACK1F, IL12A, PBRM1, MGST1, LIPC, ST6GALNAC3, RTN4RL1, BEX1, FOXD1, ST6GAL1, SH3KBP1, RBFOX1, ENOX2, RIMS1, SCAPER, DACT1, PARN, ALK, SYNJ2, CETN3, HAND1, C10orf90, GRB10, SEMA3C, TSHZ3, DNAH17, PTPRB, CASQ2, HDAC9, RTTN, CABLES1, FOXP1, MED13L, IL13RA2, MINPP1, C1orf21, TXNDC8, FGF1, METTL4, SATB1, MED10, SLC7A7, BCL9L, DSCAML1, LMX1A, ABCB5, UNC5D, DOCK8, ADORA1, MLIP, USP12, TRIM2, SULF2, DCN, CADM2, ASCC3, MAPK1IP1L, CNTNAP4, TMCC3, DLG2, PLOD2, NUBPL, MAN1A2, EMC8, E2F8, PLCB3, FRMPD1, LRRC8D, DAB1, CUBN, PHYH, EPHA4, PTGR3, OR51G1, TNFRSF10A, RSL24D1, EPB41L4A, PPP2R3A, GLRA1, PTPN6, GRIA1, NYX, NR3C1, SEC24D, WDR72, PLEKHG3, SLC37A2, TNFRSF13B, STX8, HGF, TIMP3, B3GLCT, ESR1, FAM171A1, CUX1, MSRA, TRAM1L1, VEGFC, FMR1, SNPH, EED, RPS6KA3, GRIK4, SOX5, KY, ADAMTS2, TMEFF2, SKOR1, PDLIM3, CBY2, BCL11B, HNF4G, UQCRFS1, SRD5A3, ANK3, SLCO1C1, LAMB4, FAR2, DPP10, PCCA, VOPP1, ETFA, RTL9, DGKG, FBLIM1, PIEZO2, ADA2, PPP2R1B, TSC22D2, FRMD3, NCOA1, TEX35, GPAT4, KIRREL3, CBLN2, CD180, CTNNA3, CD36, DAAM1, PROKR2, ZW10, ITGA8, SDC3, MC3R, OR52R1, MRPS22, MACROD1, C1orf159, MCUR1, GATA3, USP44, CDH18, IDNK, WNT11, TINAG, CDKN3, PLAAT1, ARFGEF3, STK4, PLD1, MMD2, TYR, AFF3, CAPZB, MTMR10, FYB2, RDX, CDC42EP3, CNTNAP5, ITPR2, TIAM1, PTTG1, PPP1R8, FNDC7, IGFBP5, ERCC4, GPT, ATOH1, CCDC25, KCNV1, ARL6, UBE2N, DIRAS2, TLE4, SLC35F2, ADRA2A, SAMD12, MC2R, FBXO33, SCN7A, ZNF45, KCNV2, CALCR, TLR4, DLEU7, EMC1, HECW2, NXN, APOB, SEMA6A, NCAM2, PLB1, SYNE3, PARD3B, HECW1, TRIM67, CACNA1A, EFNA5, SLC7A10, PRPS2, KIF4A, GNL3, POU5F1, TACC1, CUX2, TLL1, SUCLG2, SCNN1B, MGMT, WWC1, RNF149, TBC1D16, GRK4, SEMA3D, SLC24A3, KCNT2, REEP3, SLC1A1, EDEM1, FSTL4, HIVEP1, GJA1, RARRES1, CLCC1, TGFB2, WFDC2, PLCL2, SMARCAD1, CLDN12, DSCAM, EXOC2, CNTN5, KCNJ3, LMOD3, PPARGC1A, ZKSCAN2, TGFBR3, FBXL17, CD247, PEX2, ACTN1, RALBP1, ANKRD30B, BLM, ZDHHC20, TBX22, PPP2R2B, GLG1, PPM1G, CTNNA2, ITIH4, SMARCA2, SPOCD1, KIF16B, INTU, AKAP1, SAE1, SPTSSB, APBA1, LRP5, MET, RFC3, CCNA2, TRIM39, KLF5, CRNKL1, CLSTN2, TRIM26, BASP1, SLC10A2, AJAP1, HDGFL1, AHSP, CTSG, SGPP2, TSHR, SPZ1, PLEKHA1, SLC24A5, CNTNAP2, TRAF7, TFCP2, CSMD1, GALNT7, TSHZ2, CFAP61, GLT8D1, NLRP7, ANO6, INCENP, FGF12, SLCO1A2, EEIG1, PIAS4, IL1R1, LPP, MRGPRD, PARD6B, MRGPRF, NRXN3, PDZD2, GPR42, ZSWIM2, CHL1, PRG4, SF3B3, SUSD1, ARSJ, ABCF1, IRF2, RAMP1, TCIM, CDH26, FAM20A, LDLRAD2, THRAP3, RANBP10, VAMP5, SEL1L, CCDC28A, CRBN, MYT1L, MCC, PIWIL1, SRSF6, TNP1, RGS18, DISC1, ADAMTSL1, ERRFI1, RPH3AL, CCSER2, CSMD3, FAM107B, EPHB2, TMEM54, PCBP3, HNRNPAB, HS3ST4, ANTXR1, RNF220, CHD6, CAP1, STARD5, ZNF488, TEX10, TPK1, SLC35B3, LRIG3, ACSL3, MAN2A1, PRDM9, SERP2, ARHGAP31, MAP3K5, HSPA9, PLXDC1, KCNQ1, SPMIP5, ABI1, TFDP2, RAD51B, CD109, NALCN, RPA1, PTS, FUT8, C8orf48, IPO5, USP39, LAMA5, NSG2, TPM1, MAF, BPNT2, BTG1, ASIC2, CCNC, THG1L, RPP21, CNTN4, QRFPR, CNOT2, RRAGC, SLC4A3, PSMD7, RAB31, MACROD2, OR2H2, SH2D4B, PTPRT, SLCO1B3, EPHA5, MRPL35, CAMTA1, PTPRN2, SORBS2, ZNF74, CAPN2, SGMS1, MAML2, RPS29, PARVG, PHB1, TPRA1, SETD4, ST3GAL1, CHCHD3, LUZP2, LIG4, MFAP2, SBF2, ELAVL2, NRIP1, ZNF519, SOST, NXPH2, FRG1, GRIN2B, OR51A7, FZD10, SIPA1L3, PIAS2, ALG14, SLC13A3, LRRTM3, IER5, OTOP1, ZNF300, PSMA8, SORL1, PDLIM5, PARP1, CNP, ABRA, CASP4, CCDC102B, SRMS, MAP3K7, SLCO3A1, KLK5, CYP19A1, PRLR, CALN1, CRTC1, P2RY6, REEP1, OSTF1, GUCY1A1, PDSS1, USP30, MTCL1, CARD11, SLC8A3, NCOR2, KLK7, GNPDA2, ADAM28, CDK5RAP3, PBX1, IQCN, DYNLRB2, METTL13, CMA1, ENC1, TMEM65, RGS7, NPC2, OR14J1, GZMB, ZNF676, NCAPH, AOX1, AGTR1, SPAM1, TAFA5, SEMA6D, TFCP2L1, GLP2R, MYO1A, TRPM3, ISX, B3GNT7, DMRT1, MYO16, COL22A1, GUCY1B1, GRM6, CD70, LIPG, KIF6, ZBTB18, NAALADL2, SPINK14, MAP2K5, DPF3, IMMT, MYOM2, VDR, GPC6, ATP2B1, TNNT2, CHRNA7, SLC6A1, ARL15, LPIN1, VSNL1, ADRB2, VIT, ZAR1, ETV1, TECRL, SLC12A1, POP4, LSM14B, SYK, NAV1, GOT2, OR51F1, OTOS, ARAP2, GEMIN8, TBC1D3, TMED3, ZNF350, UVSSA, CPSF6, IL22RA2, ZFYVE1, DNAH11, OXR1, OXSR1, GOLGA4, TUBGCP5, SIX2, LRFN5, MC4R, UBE3D, SNX21, MAFB, RAD1, ITM2C, TONSL, UFM1, NCMAP, PPHLN1, SLC18A2, SCG2, BCL2L2, RARB, SPRY2, DHX37, MX2, PDPN, NBEA, SOX2, IPCEF1, MTPAP, CPT1A, KLF14, TBC1D22A, KCNMA1, DOK5, SLC24A2, ERC2, CLEC14A, OR51B2, CTNND2, PRKCQ, ELMO1, ALOX5AP, GRIK2, OR5V1, GRIN2A, SPTLC3, CIBAR2, NMUR2, MATN1, CYLD, PI15, RORA, BST1, SH3PXD2A, RPAP2, PAX8, CDH10, CYYR1, PAK1IP1, OPA1, OLFML2A, IER3IP1, IRX6, WRN, CACNA2D1, ABCA13, PHF2, PNPLA5, RASEF, CLNK, NRG3, GNG11, N4BP1, PCDH15, ZNF23, ANKMY2, EPHB1, ADCK1, EMX2, TP53BP2, ADGRL3, GIPC2, NRXN2, ZNF638, PTPRU, ECI2, WDFY4, FAM110B, EXOC4, PLPPR4, GNAS, GHR, TSPAN2, ESRRB, ADAM10, SYDE1, CTBS, PHF20, OLFM1, ELP2, GABRG1, CALML5, MME, FOXG1, COXFA4, IQSEC1, PCDH7, AEBP2, MBD5, DPP6, SDR9C7, CFAP418, TAFA1, EDNRA, MSI2, RWDD3, RABGAP1L, PRKN, KIFAP3, TAS2R1, DMRTA1, TRIM61, PLEKHA7, PDE11A, RNF6, SEMA5A, NR5A2, ACTL7B, IGSF21, COBL, MTPN, XYLT1, MAD2L2, BAZ2B, SH3RF1, LSAMP, TTLL1, PGM1, MAN1A1, NFIL3, PHACTR1, SLC39A10, WWOX, STK32B, SPATA13, USP25, HES1, NUP35, CTSD, ANXA4, CYP7A1, ADAMTS9, ZNF536, OR51G2, MPDZ, LRRC1, ACTR3B, ACAD9, PROK1, TMPRSS5, KLRD1, SLITRK1, ZNF510, MMP2, IAPP, SFMBT1, ST8SIA3, TP53BP1, PKD2L1, ME3, RBM24, GRM5, ADTRP, CCNH, RFX7, FUT9, CAMK2D, HYAL4, CCDC18, TTN, SETD3, SYT6, RGS6, MX1, DR1, SGCG, MTRR, COL19A1, AHR, SORCS2, CEMIP, AGPAT4, PCDH9, MAD1L1, HTRA1, NKX3-1, RPS6KA2, DSC3, LYPLAL1, ARHGAP24, TTLL7, CREBZF, PTPA, PYROXD2, OR9G4, LBH, CDYL, RBM19, SH3GL3, CRY1, CHM, CCER1, ILRUN, AGXT2, EIF4E3, NAV3, SLC38A3, SEC11C, LYZL1, RPL38, BHMT, LSM8, KDM4C, SNX19, SYPL1, F3, LILRA4, ATP8A2, NELL1, LMX1B, GRM7, PRMT6, STK31, JKAMP, PTPRK, SNTG2, DNTTIP1, DLGAP2, MYO10, CTNNBIP1, CDK17, FRK, UBAC2, TFAP2C, CCN4, EZH2, ARFIP1, AGAP1, NAIF1, ABCA8, ADAM7, NCK2, DIAPH2, TRIP13, CBFB, EEF1E1, PKHD1, PCDH10, ZCCHC13, IFT88, NUP160, IARS1, EOMES, DPH3, SKIC8, CCDC17, PKD2, CNGA2, PNISR, SMAD2, CDK18, BOD1L1, BEND2, MTF2, OPRK1, HTR2A, VRK1, EPB41L2, ZMIZ1, TUT7, SLC9A2, KLHL22, SESN3, SGIP1, C6orf141, RNASEH1, SLC12A2, ACACA, GGA1, UBASH3B, PCSK2, PLXDC2, HNF1B, ANGPT1, BMP5, IYD, FGFRL1, PON2, AMIGO2, JAKMIP1, ELP3, B3GALT1, COPZ1, SEZ6L, CDK8, CCDC34, NACA, ATP6V1H, OLFM4, ABTB3, NOP14, NTNG1, CAMK1G, CACNG5, CSF3R, CAPRIN2, TMEM126B, PFKP, NTRK3, CFAP161, HSPA4L, COL11A2, STAB2, TUSC3, CYB5A, ZBTB20, MINDY3, EPC1, OTUD7A, FANCL, SNX12, AGK, HNMT, DMXL2, MXD1, KCTD1, NPVF, BCAS4, HS3ST3A1, MDGA1, MTMR9, HTR1B, SNRPN, FAF2, PARK7, GDF6, ST8SIA2, TACC2, UPK3A, GAS7, ASS1, GALNT18, NRG1, TUSC1, FAM204A, EHHADH, SLITRK6, GRHL2, RAB26, ANKRD1, TLE3, HTR1A, KCNIP4, CEP170, STARD13, PLCXD2, CBLN4, GCSAML, GSTA4, CDKAL1, HACE1, KCNJ2, NEK7, B4GALT5, LRRC18, LARP1B, SLC26A11, ETNK1, SERINC5, TFAP4, ATP9A, SNTG1, CAPN13, PPP3CC, DMD, DCD, SCP2D1, CA12, KCNK18, STK38, WT1, PRKG1, TNNI3K, UIMC1, HECA, NT5C1B, LONRF2, JAK3, PTPRD, PKP2, EPHA7, PCM1, ARX, STXBP6, KRTAP5-4, CTSO, FERD3L, MCM3, SI, IL12B, UBE4A, NOCT, DNM3, DMRT2, SLN, SASH1, TXN, PEX5L, ITGA9, CD300E, MN1, SSBP2, CCDC7, FRMD4A, BACE2, ELL2, CWC27, ASTN2, MARK2, FARP1, CDC73, NEIL3, DOCK9, NECTIN1, DSE, ODF1, LRRFIP1, IGHMBP2, ADRB1, FAM194C, TRIM9, ITM2A, GABARAPL1, CDK20, TMEM252, SLC39A11, HHAT, JUN, TCERG1L, IRS1, GABRA4, HTR3A, ARG1, KCNC2, FAM120C, RHOBTB1, RBMS3, GTF2IRD1, BCL2, NEGR1, NCOA2, ELL, MBNL1, ADARB1, TMEM45A, ZNF608, HBG2, PDZRN4, THRB, DCHS2, LRRC28, DAOA, TRAPPC9, COL11A1, HTT, BSND, KLHL14, FGF18, LRMDA, CDC14A, MEIS2, CERS6, CDX4, GNG7, TSC22D1, ZSCAN5A, EEF1A2, CHST9, OLFML2B, ETNK2, DHX35, WDR64, CXXC4, ANGPT2, CNTN6, C6orf15, CRISP1, TFAP2B, GPX7, RCL1, HLA-C, JMJD1C, TMEM26, ZFAND3, ERBB4, NDST3, AGA, GALNT16, PSD3, GLRA2
Column: Table_1.XLSX-Supp_Table_1_Discovery_SNPs-Unnamed_9
Caption: discovery cohort with 24 of these SNPs also remaining significant in the replication cohort (**Supplementary Tables 1**)  Click here for additional data file

Genes (1594): ESCO1, KIF2C, RAB12, AKAP11, ADAT2, PLK4, INTU, RPP25, CLCN7, FGD6, GBA3, ALG13, DTX1, THEM6, AGXT2, PHIP, CNTFR, RAB21, TP53BP2, MYO7B, RNPEPL1, HKDC1, ULK4, MMACHC, E2F7, SYCP2, ZMYM1, PLEC, PHOSPHO2, CEP152, PIWIL4, POMGNT2, FAM111B, NDUFAF5, SLC38A6, DRAP1, CEP170, THOC2, WFDC1, WNT5A, CENPB, GSDMB, KCNT2, SELENBP1, METTL4, KDELR3, SATB2, DDHD1, CFP, BOD1L1, GANC, VASH2, PRPF39, PGCKA1, SNX10, COL26A1, MYH3, CDH23, FNIP1, PTPRH, CDHR2, REV3L, ZNF300, TSPYL1, TECR, GOLGA8B, ADAM20, MX1, PMFBP1, HERPUD1, IDO1, CCNT2, FZD3, TTC14, EXOC2, ADCY8, RESF1, GBP3, C17orf107, MXD4, ZMAT1, COL1A2, KNTC1, SCARA5, EPC1, PIGQ, MREG, LMNA, SARDH, ZNF655, TMEM87A, PCDHGA8, PDE10A, ROBO1, FOXA2, CTDSP1, CLK4, PTOV1, ZNF644, ZNF358, CFHR4, TOX3, LAMP5, CLEC4G, SORD, AFAP1L2, PRKAR1B, CUEDC2, PRR5, MINAR1, TSPAN13, SH3BP5L, EGLN3, ZNF512B, DNAH11, KLF2, KMT2C, ZNF524, LURAP1L, C5orf63, ANAPC2, RAB31, FAT1, RCAN1, GIT2, XPO1, PDZK1IP1, CENPE, SEC14L4, KIF3A, SESTD1, ANLN, TMEM131, TBXA2R, MUC13, SEC31B, BRCA2, JMJD1C, KBTBD2, ST6GAL1, ZBED6, TIPE1, GSK3A, THSD7A, ARHGAP29, PBK, CLDN7, BAZ2B, IFI44L, ROM1, GIMAP1, NFAT5, SIGIRR, ADIRF, CPLANE1, GRAMD1B, BOK, FAM180A, MMD, OIT3, MAVS, MARCKSL1, CSK, RGS1, ODF2L, ADAM28, RFNG, CFTR, HSF1, PTMS, CES3, PTGER2, LRP5, ALDH1L2, KANK4, CHCHD10, RNF207, BUB1B, LRTM3, CD58, COL18A1, ZNF407, MLIP, SLC23A1, NFIX, GK, DDIT4, EID2, ISG20, AURKA, PIM3, SPTA1, RAPGEF6, UBALD1, HSPA6, TGFB1I1, TNFSF13B, B3GAT1, CCDC14, DYNLT3, MMRN2, CLEC1B, NHERF2, CCDC85C, PDP1, MEN1, SREBF2, IFI27, DTNA, TRIM38, ZFC3H1, OSBPL3, EIF4G1, FLACC1, THY1, IL10, CCNL2, AKR1B10, KDM3A, PLEKHO2, HLX, JMJD4, CHKA, FPGS, NELFA, TNN, SLC2A3, PIK3CB, PHF14, KLHDC3, GGCX, IRAK1, ZBTB3, NEDD1, SOX6, CTHRC1, TGIF1, NLRP6, SMIM14, FRYL, CENPF, SGO2, NCAPH, RHOB, DZIP1L, PROSER1, JMJD8, CENPK, KLRC4, RBPMS, LDHD, CBLB, ECM1, CALM3, TRAF5, SAR1B, MLLT10, BAP1, GNG7, BLM, CAPN15, TAS2R19, VGLL3, CLSPN, MELK, GOLGA8M, FAS, ALDH4A1, AKAP13, LY6E, TNIP3, HNRNPA1, ZNF160, FOXK1, GLRX5, AFDN, CCNL1, GRB2, BIRC6, TMEM130, PPP1R37, MTF2, ATXN7, PAXBP1, KCNMB4, C1orf53, TTN, FBN1, IFRD1, YY1, PTBP2, SGTA, ERV3-1, PDE2A, NAPB, CBX7, VARS2, DMXL1, TMEM203, TNRC18, EPOP, CAPRIN2, NECTIN1, TMEM222, IQCK, CLIC6, RUFY3, ONECUT2, SPTBN2, CPLX1, DEFB1, PKN1, RRM2, LRP3, FXN, CCDC66, ADNP, POLQ, INTS15, CRIP2, CLCF1, USP49, ATP6V0D1, SP140, FLRT2, HYDIN, KLF15, PNPLA7, CDH5, USF2, MATN2, SMG1, TAS2R14, ZKSCAN8, MCU, TNFSF11, GASK1A, TTK, KIF2A, CHD2, NOX4, FNDC1, MRPL23, RNF213, TGFB2, CDC42EP4, ACKR1, NOVA1, RFLNB, ATAT1, HNF4G, TRPS1, IDH2, CES1, GATM, RPS6KB2, AMIGO3, EPB41L4A, VAMP1, SPRYD4, GPX4, KRT81, ALMS1, ZDHHC17, LRRC2, GDF11, PAN3, FGFR4, NBEA, GTPBP2, GPM6A, SNED1, MAP7D1, ZC3H7B, EIF4G3, RNF169, GTF2F1, RASA2, DGKH, BANK1, TBC1D22B, RANBP17, EHD3, PDE9A, DPP7, CD4, EIF3F, NTN1, RNF19A, ZNF605, KMT2A, CLIC5, EZH2, ST3GAL2, ERAP2, NMRAL1, CTSK, ZYG11A, ME3, GJB2, WDR81, HELLS, CPEB2, BRI3BP, FCN2, D2HGDH, EPSTI1, MCTP1, FRY, PTAR1, IFI44, BCLAF3, RND2, NXF1, UNC93A, CXCL11, PEX5, EPG5, DNAJC5, DLGAP1, LYVE1, CCDC9B, OAF, TAF1D, CA12, VIL1, SLC4A2, SLFN5, WDFY3, PCNX4, CLDND1, GNE, TOPBP1, SLC36A4, MYOF, TMEM120A, HMMR, IER2, PDE7A, NUBP2, DISC1, LETM1, WBP2, AKR1A1, XAF1, VTI1A, CAP2, PPP1R1A, AHI1, GPAA1, HNRNPUL1, NCOA3, PRKCSH, NAAA, IGFBP4, HORMAD1, EFNA5, SLC25A44, PCOLCE2, TNRC6A, PCNX3, NF1, PSKH1, ALDH2, APOF, ABCA10, LIME1, STK39, TADA2B, CIP2A, RICTOR, RAMP1, SFMBT2, TRHDE, SCTR, ABCC4, TNS2, TBC1D19, RGS4, C9orf72, MCTP2, SIRT3, CDC45, TUBB3, CADM4, KLHL21, IQCB1, MOXD1, RAB1B, HHIPL1, DAAM2, APOH, GRK2, MT1H, CAVIN2, WDR72, CCL20, ITIH1, PCDH20, RIPK4, GNA13, TTPA, SNN, CCL28, E2F3, NPHP3, CKAP5, HIRIP3, TRIM66, IL12RB2, MZT2A, TNFRSF1A, CARM1, ARMCX4, ZNF83, WDR27, PTPRU, EXOC3L2, TAS2R20, CCDC144A, MPV17, DNAJC13, TRO, OXTR, TMEM156, CCAR1, DCHS1, MLLT3, GCNT4, SIX5, TAS2R31, UCN, MGRN1, MUC16, LYNX1, C1orf56, GNRH1, BATF, CENATAC, ANAPC4, FXYD6, ZNF518A, COL6A6, MIDEAS, LEF1, CCS, CDH6, RIC3, SUPT3H, ATP6V0E2, GFOD2, MED16, NR2C1, ZSWIM6, RBM42, VPS8, SPATA6L, ZRANB2, LTK, BACE2, MOB1B, NPAS2, CDK1, RHNO1, ARFGEF3, TAS2R46, DEPDC1B, SLCO2A1, POU5F1, CEP290, LCAT, SNX25, PDIA5, SPATA31H1, MSRA, HMGB3, SHTN1, KIF1C, NIN, ARSJ, MAZ, VSIG2, RBM15B, ARFGEF1, NPDC1, MMP25, CXCR2, UBE2QL1, PCDH17, RPGR, ZC3H18, TSLIG3B, NDST1, GRK5, FAXC, PMF1, FMNL2, CORO2B, LTBP4, DNAJB1, EEF2K, DOCK7, KDM4B, RBP1, GCC2, STARD4, GBP5, TAS2R30, ISG15, CXCL5, ROCK1, ENPP3, PER2, TIGD1, NPIPB3, ZNF438, COQ8A, C6orf163, C1QTNF1, LENG8, GLUD1, LIFR, MAN1A1, EVI5L, FAM53B, TSC2, INHBA, CISH, ZNF189, ZNF493, BICC1, GFOD1, ABCB4, RNPC3, SLIT2, RBM10, RNASE1, APCS, MPV17L, EYS, C15orf62, PPP6R2, BIRC2, ALAS1, ZNRF3, EPHB4, TIAM2, TC2N, RTN4RL2, GPATCH8, ANGPTL8, FCN1, MEGF8, TUG1, PXN, CLPTM1L, GOLGA8A, CTBP1, PIAS2, TMEM178B, MLH3, SNX8, GPD2, SUPT20H, FCN3, EDIL3, TUT4, EML5, HNRNPL, PTH1R, ADAMTSL2, TMTC2, DGKQ, F2, FGF7, CEP83, CLEC2D, MRPL49, GATAD2A, IRF2BP1, BDKRB2, VPS13A, PRP4K, ZNF441, ANXA3, PGBD2, DST, BBS2, SAMD9, ALDH16A1, PIP4K2C, DOCK10, ACSS2, SLC8B1, PPP1R3G, MAP4K3, TXNRD2, SRPX2, ACVR2B, DOK6, LOXL4, RAB8B, ANKZF1, ORAI1, PARP8, KLHL6, DMTF1, DNA2, DDX49, TLCD5, BRWD1, MTSS2, GAS2L1, DRC11, KIF26A, KIF18A, STARD5, STXBP5, BUB1, SPICE1, FCGR2C, RXRA, CXXC1, NAA16, ZNF875, C2CD5, YAF2, VSIG10, IL32, NOTCH1, CCL22, MYH14, CCDC80, STEAP3, NCR3LG1, ASB9, ZNF598, GOLIM4, CLTCL1, CFAP221, RIC8B, ZFTA, PPARGC1A, LRCH1, TMPRSS6, DIAPH2, SDF4, BCR, GABRB3, SOS1, STRN4, COXFA4L2, ARHGEF7, RGS9, PROB1, RB1CC1, EFHC1, CFAP44, PDGFA, FAM167A, FANCI, FAM20C, KDM7A, ZNF280D, RASEF, UNC5CL, PRRG4, PPP4R1, PTHLH, GFRA1, RBM5, ZDHHC23, RING1, CXCL12, CD69, LHPP, NTN4, TRMT11, C9orf153, SCML1, XCL2, MAOA, TBC1D9B, CEP85L, RNF126, BCKDHA, GRINA, EPN1, C1RL, AMN, ABCC5, GPR52, MBD4, DEXI, ZNF233, DNAJC30, KCNQ3, PTPRS, MGAT4B, DNMT3L, CPEB3, FAP, ZFPM1, TENM4, MAB21L3, NRG1, TSPAN9, CCNA2, SPOCK3, RFX7, BCL2L13, ESPN, ZNF154, TENM2, RIN3, PTPRF, TRAF7, SEMA6B, PPP1R9B, NUDT19, LCOR, NCS1, ZNF292, PCDH1, UGGT2, HSPA8, COLEC11, ANKRD18A, IRF9, DDX60, IGLL5, PCNX2, FBRSL1, HEATR5B, GRK6, NACC1, SRF, CLHC1, TARBP1, ZNF782, GPR171, SZRD1, HMBOX1, STARD8, FNBP4, ZCCHC3, ZGRF1, MTA1, IFT81, ICOS, PLIN1, S1PR3, TARS2, COL6A1, H1-10, PHTF2, COMP, CRYGS, ZBTB7A, MAPK8IP3, SUN2, NUF2, GFRA2, SPATA20, IL17RC, HCFC1R1, SFXN5, PAWR, NSDHL, SULT1C4, ARAF, ATP6V0C, SLC5A6, CD24, TECPR1, NAV2, ZDHHC8, TAX1BP1, STC2, TMCC1, CSRP1, DIAPH3, LPAR6, TSR2, ADGRF5, TRPC4, EMSY, FGFRL1, ATP10D, ATP11B, TMT1A, SCAF1, DOCK8, TMEM234, PRKD1, INTS6L, ADGRA3, SSTR1, TOM1L2, NPR1, GZMB, CDHR5, SLC26A1, ANKRD1, ITK, SPP1, CLEC4M, SOX4, CXCL10, ACSM2B, MTMR11, FCGRT, ITPKB, BET1L, SACK1H, ACTR1B, REL, WSB1, TMEM107, AUTS2, TOX2, TMPRSS9, GPR65, ZNF432, CXCL9, SLITRK3, ZBTB1, LRCH2, MID1, ZNF594, CBS, TSEN2, FAR1, PALM, HOGA1, LCORL, MAPK8IP1, DEPDC1, ALKBH5, AOX1, FKBP8, TBCK, CXCL14, NEU4, ADH6, OFD1, PARP15, CACTIN, INPP4A, CHRNE, USP4, AAK1, PLEKHA4, OAS3, FUT4, ENTPD1, SREBF1, FANCC, C1orf226, SBF1, SLC31A1, ZBTB43, FURIN, CLPTM1, BRD9, KLRD1, FAM107A, TAS2R13, DCDC2, WIZ, N4BP2L2, SCAND1, GNAZ, CLIP4, GABRE, VIPR1, CCDC171, RAB33B, BEND6, NCAPG, RPA4, TMEM62, SLCO1B3, GPR21, SREK1, GCDH, ADAMTSL3, GPC1, WASHC4, AOC3, TMEM37, CBLN4, SLC39A5, HJURP, ZFP41, ATAD2B, SERPINF2, TIMP3, CPEB4, KLRC1, ANGPTL6, DNAH7, PTPA, HADH, TREH, UCK2, CCT6B, KDM4C, ADAMTS12, COL11A1, PITPNM2, SMCO2, SMCHD1, SLAMF8, TINAGL1, GPR153, SEZ6L2, LOX, POLR2E, LRIG1, LAMA1, PRKCZ, ADRA1B, PHYHD1, MAGEH1, INO80D, SNAP25, PABPC1L, ZNF747, RITA1, BTBD2, SYNJ1, SMIM1, TAF1, EGFLAM, CSNK1G2, SMTN, GPSM2, TTC21B, ADAMTS13, PTBP3, PDE4D, KCNK17, TNFAIP8, KCNMB3, RET, FYB1, SPATA2, ZDHHC13, SKIL, VPS4A, OPA3, ZDBF2, FAM222A, IRGQ, KANSL3, REXO1, IQGAP2, EHMT1, HSD17B14, WDR1, TSPAN7, ADI1, TFR2, WSCD1, ANKRD36, DHRS4, B3GNT5, CLK1, TLE2, ANGPT2, CNN2, VAV3, COL28A1, AKT2, SKI, DUS1L, CELF6, NOP53, ENHO, UTRN, MKI67, RAB11FIP5, POGLUT1, CXCL8, USP2, CBX6, UGDH, STMN2, NGF, TAFA5, PNISR, ZNF701, RNF133, TBC1D17, ABHD10, USH2A, ZNF23, MAP9, SLC25A27, MICU3, TIGD7, EFCAB6, KCNJ16, PGM5, NACC2, HMGCS1, RUNX1, DNAJC6, SHCBP1, CHD1, AKT1S1, TAMALIN, TOP2A, HECTD2, TDRD7, DUSP8, MAD2L1, AP2A2, HAO2, KRT17, WDR26, FBXW4, SLC25A1, UBE2V1, HNRNPA0, ASPG, CHD7, WNK4, TDRD6, CCN4, GNAI2, TRIM22, XPNPEP2, CSNK1G3, SLC38A10, CEP170B, GSTO1, YEATS2, PSD4, SLC28A1, BRINP2, POC1A, IBA57, INTS1, NRCAM, ETV1, MPP3, ZDHHC21, SF3A2, SPA17, PLAAT2, IER3, IP6K1, LMBR1L, SAMSN1, ZNF281, ANKRD50, C8orf82, MBD5, COL6A2, CBFA2T3, CAMSAP3, RCOR3, CIC, KCNK5, DYNLL2, AGAP6, MT1F, ASPM, ADISSP, MLLT1, THBD, MIB2, CCDC82, OPLAH, BCAT1, KIF20A, OLR1, ECSIT, C6orf120, STAT5B, NCLN, DBNDD1, SAMD11, PLXNC1, H6PD, SH3BP2, SCAPER, DNAH14, TMEM97, ACACB, GATA4, MAP1S, YTHDC2, SCN1B, KLF13, SAMD9L, MICB, BMP6, SLC2A4RG, NOC4L, LNPK, AP2A1, ZNF808, SLC30A2, XPNPEP3, TUSC1, CPNE7, MLYCD, CREBZF, TP53, ACADS, SERTM2, FEM1A, ADCY5, RPH3AL, TFEC, LUC7L3, SDC3, PAFAH2, CATSPERB, RIPK2, OAS2, CDIP1, FAAP100, ITGB1, PAPLN, CHML, ARL17A, ACKR3, PTPN12, PNPO, SLFN13, PPFIA2, NME4, RBM6, KIAA0753, EBPL, LRRC37A3, SLC66A2, PKD1, PLEKHA8, PAQR5, SART1, ANXA9, KCND2, FBXO46, CLCN6, GPD1, ACKR2, GSAP, ZNF761, EFHD2, ACTB, ZMYM5, TSKU, SLC6A11, SLC29A4, GCHFR, MAP3K11, BRD8, SC5D, MBD3, BDP1, LIMK2, CEP135, CMBL, STXBP4, ITGB6, PELP1, WRN, BAIAP2L1, ERC2, ADGRG2, FLT4, MATCAP1, CYTIP, TUFM, LRAT, ABCB11, AGMAT, TSC22D4, TMEM52, GDF2, GOSR1, RAPGEF5, ZNF382, ZNF844, SIPA1L1, PLEKHH1, CDKN3, DOCK5, SCAP, NEDD4L, SLC25A38, ZBTB26, PARP11, PTP4A3, TNS3, HELZ, STK11, OASL, LXN, ANO4, TMEM109, NADK, APOBEC3G, STAMBPL1, FOXA1, IL15, SYT1, ATP8A2, CCDC102B, JCHAIN, FER, SLCO4C1, EFNA2, TRIM31, HNRNPU, ZNF117, VWA1, SSUH2, TOLLIP, SLC4A7, TLE5, IGFBP6, GPR84, CNPY3, SPHK2, MUC3A, ZFHX4, NOP9, NGFR, FAHD2A, RGS14, WDR24, PTPRC, GLYCTK, TRMT13, POLD3, DOP1A, ARID2, TOMM40, MMP11, TBC1D24, TMED6, BCAM, UBXN6, ARRDC2, UBD, INPP5F, MMUT, MMP16, DDC, TPX2, NBPF15, TMEM14A, CASP5, GNA11, POU5F2, SACS, KRT23, ZBTB38, NBPF8, FBXL18, FSD1L, CXCL6, RRAGB, SLC46A1, FNIP2, C14orf180, OGDH, KLHL29, HMGN1, ATP11C, TEX12, KDR, SUPT5H, CLDN5, FEZ1, ZNF579, PPP6R1, DNAH1, INHBC, CFAP70, BTG3, ITM2C, CEP95, MYO6, FAM151A, CTSF, CFAP410, GBP2, CFAP43, CLEC7A, SLC20A1, IQGAP3, ANKRD36B, SHISA9, RALGPS1, ZC3H4, CCDC30, TMEM161B, SPPL2B, IFT80, LUC7L2, ZMYM2, CROT, IMPG2, EFEMP1, NF2, AGPAT4, EBLN2, UPF3B, OGFOD3, DNASE1L3, ACAT2, TSHZ2, ZNG1E, CYP20A1, CD81, ADGRV1, CD82, PHGDH, VCAM1, TSPAN33, SLAMF7, CD99L2, MT1G, RTN4RL1, TMEM65, RAD23A, DCBLD1, STAT1, PAK3, LUM, SHPRH, MYRF, TAS2R43, TRIM59, KCNMA1, RASA1, MEX3D, TEC, SOX9, MON1B, ZNF708, FMN1, ADCY3, COXFA4L3, CPN2, LDLRAP1, FAM168B, PKHD1, ACAT1, SLC25A10, ADCYAP1R1, USP34, SLC25A18, MED23, SAT2, POLG2, CKAP2L, IRF2BPL, KCNN2, VLDLR, STX16, DLGAP5, SP100, EEF2, PCSK5, FGF2, RUSF1, REPIN1, FEM1C, PDXP, MOCS1, CIDEC, VPS13B, TBX2, SYDE1, AIFM1, MLEC, IGLON5, COG5, DGAT2, CLUH, RAB3B, CXCL1, TIMP1, ZNF236, LRRC19, HTR2A, RAB3IP, SFRP4, AP1M1, ELOVL7, SENP7, CACNA1H, MYSM1, CEP112, RAB28, COL8A1, ZNF354B, CEP295, RHOH, TPRN, FGF23, CRYBG2, ABAT, LSS, BAIAP2, UHRF2, FHAD1, TMEM41B, UBE2J2, ZNF777, SLC16A2, MPND, FASN, TMEM250, ARFGAP2, IVD, TIA1, PGF, DMXL2, PRDX2, TMOD1, GDF15, ATP13A4, MDH2, PC, FLRT3, PHF3, TNFAIP3, KLRC3, SLC39A10, FSCN1, CTNNA3, GAK, GPRIN3, TBCD, ECT2, SCRIB, MAP3K1, ANKRD10, SPIN3, NPLOC4, FAIM, CDK5RAP2, NKTR, TTLL3, BICD1, TANC2, HCFC2, DYNC2H1, PITPNM3, GC, FZD6, CRTAP, ESYT3, SLC16A10, NBPF12, KHSRP, PABIR2, ADD1, LAMP1, VMP1, LHX2, PRODH2, TNKS, ZNF638, VPS51, RPL36A, FAM135A, TAOK1, PPP2R5D, ZNF316, GABBR1, CTSD, SMO, TYMS, EMC10, PROM1, ZBED5, FAM174C, GAA, VPS13C, COASY, UNC119B, ONECUT1, MEP1B, SLC22A15
Column: Table_1.XLSX-Suppl_Tb9_HumanBA_DEgenes_liver-Supplementary_Table_9_Differentially_expressed_genes_in_the_liver_whole_transcriptome_of_human_BA_compared_to_normal_human_allograft_liver
Caption: discovery cohort with 24 of these SNPs also remaining significant in the replication cohort (**Supplementary Tables 1**)  Click here for additional data file

Genes (29): NOTCH1, FLNA, DRC1, GTF2IRD1, BCL9L, HRAS, CAMTA1, DNAAF2, ROCK2, ANKRD11, CRK, GATA6, EHMT1, PDE1A, SOX7, CENPF, TGFBR2, GJA5, RUNX1, CREBBP, CCNO, NSD1, IFT38, INVS, NRP1, SPAG1, NEK2, RPGR, HYDIN
Column: Table_1.XLSX-Suppl_Tb10_MmMan1a2Mut_LiverDE-Unnamed_8
Caption: discovery cohort with 24 of these SNPs also remaining significant in the replication cohort (**Supplementary Tables 1**)  Click here for additional data file

Genes (24): RPGR, CRK, RSPH9, RSPH1, CAMTA1, ADAM19, ODAD2, PDE1A, DNAAF3, INVS, ROCK2, GTF2IRD1, FLNA, HYDIN, NRP1, EHMT1, GALNT11, CITED2, NUP188, CCDC39, DNAH5, IFT38, DNAH6, HRAS
Column: Table_1.XLSX-Supp_Tb11_MmMan1a2Mut_LungDE-Unnamed_8
Caption: discovery cohort with 24 of these SNPs also remaining significant in the replication cohort (**Supplementary Tables 1**)  Click here for additional data file

Paper: PMC7662016
